Paper: PMC8440929
Gene lists read by software from the paper's tables and supplementary files (Rummagene). Names were converted to human gene symbols, whatever the organism studied; row order is not kept.

Column: Table_3.XLSX-nodes-Label
Caption: Click here for additional data file
Genes (32): AURKA, AURKB, BIRC5, BUB1, BUB1B, CCNA2, CCNB1, CCNB2, CDC20, CDC25C, CDCA8, CDK1, CDK2, CENPA, CHFR, FZR1, IRF7, KIF18A, KIF2C, LMNB1, MAD2L1, MYBL2, NCAPG, NDC80, PKMYT1, PLK1, PTTG1, RBCK1, RRM2, TP53, UBC, UBE2C

Column: Table_3.XLSX-seeds-seeds
Caption: Click here for additional data file
Genes (21): AURKB, BIRC5, CCNA2, CCNB2, CDC20, CDC25C, CDCA8, CENPA, CHFR, IRF7, KIF18A, KIF2C, LMNB1, NCAPG, NDC80, PKMYT1, PLK1, PTTG1, RBCK1, RRM2, UBE2C

Column: Table_2.XLSX-Sheet2-id
Caption: Click here for additional data file
Genes (86): ACADSB, ADAM8, ALDH6A1, AURKB, BIRC5, C1QL1, CCM2, CCNA2, CCNB2, CCSER1, CDC20, CDC25C, CDCA3, CDCA8, CENPA, CEP55, CHFR, CIPC, CXCL13, DYNLL2, EFHD2, EIF4EBP1, EMCN, EME1, ENAM, ENPP5, FADS3, FAM47E, FHIP1A, FKBP11, FOXP3, GTSE1, HJURP, IL20RB, INHBE, IRF6, IRF7, KIF14, KIF18A, KIF18B, KIF20A, KIF2C, L2HGDH, LMNB1, MTFR2, MTURN, MXD3, MYBL2, MYDGF, MZT2A, NCAPG, NDC80, NEIL3, NFE2L3, NKIRAS1, NR3C2, NUDT1, OASL, OIP5, PCCA, PKMYT1, PLK1, PMM2, PTTG1, RAD54L, RBCK1, RPL22L1, RRM2, SAA1, SKA1, SKA3, SLC6A19, SOWAHB, SYN3, SYNJ2BP, TICAM2, TICRR, TMEM245, TMEM25, TPX2, TRIP13, TROAP, TSPAN7, TSPYL1, UBE2C, WDR72
